Source: Rummagene, which extracts columns of genes from supplementary tables. Genes are given as human symbols even where the study used another organism, and not in the table's order.

Genes (16): ALDOA ALDOB ALDOC BPGM ENO1 ENO2 ENO3 GALM GCK GPI HK2 HK3 PFKL PGAM2 PGK1 PGK2
Column: nn5c11352_si_001.pdf-1-Gene

Genes (5): G6PC1 G6PC3 PC PCK1 PCK2
Column: nn5c11352_si_001.pdf-2-FBP2

Paper: PMC12825357
